Paper: PMC11097331
Source: Rummagene, which extracts columns of genes from supplementary tables. Genes are given as human symbols even where the study used another organism, and not in the table's order.

Column: nihms-1989503.nxml-Table_1-Sample_name
Genes (17): C4A, CD2, C6, C7, C6orf47, MSH5, CLIC1, CD1A, C5, WHR1, CD6, GPANK1, SLC25A5, BAG6, CD4, C2, C3

Column: NIHMS1989503-supplement-Supplementary_Material.docx-0-Unnamed_1; NIHMS1989503-supplement-Supplementary_Material.docx-4-Sample_type_1; NIHMS1989503-supplement-Supplementary_Material.docx-5-Name; NIHMS1989503-supplement-Supplementary_Material.docx-7-Sample
Genes (18): WHR1, PRB3, CLIC1, C2, CD1A, C4A, GPANK1, CD6, CD2, C6orf47, MSH5, C3, CD4, BAG6, C7, C5, C6, SLC25A5

Column: NIHMS1989503-supplement-Supplementary_Material.docx-8-Sample
Genes (7): C7, C4A, CD2, C2, C6, C3, C5
